Paper: PMC9703680
Source: Rummagene, which extracts columns of genes from supplementary tables. Genes are given as human symbols even where the study used another organism, and not in the table's order.

Column: 12885_2022_10328_MOESM1_ESM.docx-0-Gene_name
Caption: NanoString nCounter Elements Taqsets analysis (NanoString Technologies, Seattle, WA) was performed as previously described [**1**]  Additional file 1
Genes (25): ACTB PDLIM3 LDHA GABRA5 HHIP NRL EMX2 RBM24 GAD1 NPR3 TNC EYA1 WIF1 EOMES GAPDH OAS1 KCNA1 UNC5D IMPG2 MAB21L2 ATOH1 KHDRBS2 SFRP1 EYS DKK2
